Paper: PMC3230605
Gene lists read by software from the paper's tables and supplementary files (Rummagene). Names were converted to human gene symbols, whatever the organism studied; row order is not kept.

Column: pone.0028516.s005.doc-0-Number_of_generation_selected
Caption: the resistant strain. The selection process and the resistant fold changes are shown in **Table S4**  Resistant strain selection process. (DOC)  Click here for additional data file
Genes (6): ATP5PF F2 F8 MAMLD1 F12 F10
